Paper: PMC9025650
Source: Rummagene, which extracts columns of genes from supplementary tables. Genes are given as human symbols even where the study used another organism, and not in the table's order.

Column: genes-13-00683.nxml--Gene
Caption: GxMeth and additive effects, respectively (Figure 5). The top-25-ranked GxMeth SNPs are provided in **Table 11**  Top 25 ranked SNPs with GxMeth effects after Bonferroni correctionDNM3MACROD2SPACA3XPR1MAP3K10CREBBPNHEJ1
Genes (7): NHEJ1, CREBBP, SPACA3, MAP3K10, MACROD2, XPR1, DNM3
